Paper: PMC10310005
Source: Rummagene, which extracts columns of genes from supplementary tables. Genes are given as human symbols even where the study used another organism, and not in the table's order.

Column: pone.0287722.s001.docx-2-Sr_No
Caption: Marwat, KP, is an area which has experienced polio outbreaks recently (Appendix A in **S1 File**)  (DOCX)  Click here for additional data file
Genes (14): FLRT3 FEZF1 TAC3 IL17RD TCF12 WDR11 LHB TACR3 FGF17 FSHB SPRY4 NDNF SEMA3A DUSP6

Column: pone.0287722.s001.docx-10-Sr_No
Caption: Marwat, KP, is an area which has experienced polio outbreaks recently (Appendix A in **S1 File**)  (DOCX)  Click here for additional data file
Genes (15): DUSP6 FGF17 FEZF1 TACR3 FSHB SPRY4 WDR11 LHB NDNF TAC3 SEMA3A HS6ST1 FLRT3 TCF12 IL17RD
